Paper: PMC11685130
Gene lists read by software from the paper's tables and supplementary files (Rummagene). Names were converted to human gene symbols, whatever the organism studied; row order is not kept.

Column: fmicb-15-1429213.nxml-Table_1-Group; Table_2.XLSX-Sheet1-Supplement_Table_S2_OTUs_relative_abundance_summarized_at_phylum_taxonomic_level; Table_3.XLSX-Sheet1-Supplement_Table_S3_OTUs_relative_abundance_summarized_at_genus_taxonomic_level; Table_5.XLSX-Sheet1-Supplementary_Table_S5_Samples_collected_from_various_sources_in_two_industrial-scale_Flammulina_filiformis_production_facility
Genes (12): BAG6, C2, C3, C4A, C5, C6, C6orf47, C7, CLIC1, GPANK1, MSH5, PRB3
